Paper: PMC7156383
Source: Rummagene, which extracts columns of genes from supplementary tables. Genes are given as human symbols even where the study used another organism, and not in the table's order.

Column: 41598_2020_63448_MOESM2_ESM.xlsx-TS1-OC_met_mut-Supplemental_Table_1-_Metabolic_genes_chosen_for_study_and_their_mutation_prevalence_in_OCSCC; 41598_2020_63448_MOESM2_ESM.xlsx-TS2-LUSC_met_mut-Supplemental_Table_2-_Metabolic_genes_chosen_for_study_and_their_mutation_prevalence_in_LUSC
Caption: the pentose phosphate pathway (PPP) were initially manually curated from the literature (Supplementary Tables **1**)  Supplementary tables
Genes (97): ATPAF1 ATPAF2 COX10 COX11 COX15 COX18 COX19 COX4I1 COX4I2 COX6A1 COX7B2 COX8A COXFA4L2 CYC1 EMC8 ENO1 ENO2 ENO3 FOXRED1 FOXRED2 G6PD GAPDH GCK GPD1 GPD2 HK1 HK3 LDHB LDHC MTHFR NDUFA1 NDUFA12 NDUFA13 NDUFA2 NDUFA5 NDUFA7 NDUFA8 NDUFA9 NDUFAB1 NDUFAF1 NDUFAF2 NDUFAF3 NDUFAF4 NDUFB10 NDUFB2 NDUFB4 NDUFB5 NDUFB6 NDUFB7 NDUFB8 NDUFB9 NDUFC2 NDUFS2 NDUFS3 NDUFS4 NDUFS5 NDUFS6 NDUFS7 NDUFS8 NDUFV1 NDUFV2 NDUFV3 PDHA1 PDHA2 PDHB PDHX PDK2 PDK3 PDK4 PDP2 PFKFB1 PFKFB2 PFKFB3 PFKFB4 PFKL PFKM PFKP PGAM1 PGAM2 PGAM4 PGD PGK1 PGK2 PKLR PKM SCO1 SDHAF2 TALDO1 TKT TKTL1 TKTL2 TPI1 UQCC1 UQCRB UQCRC2 UQCRFS1 UQCRQ

Column: 41598_2020_63448_MOESM2_ESM.xlsx-TS3-118_OxPhos_glyc_GO-Supplementary_Table_3-Oxidative_Phosphorylation_-Glycolysis_OXPHOG_gene_list_from_combined_GO_pathway_searches
Caption: the pentose phosphate pathway (PPP) were initially manually curated from the literature (Supplementary Tables **1**)  Supplementary tables
Genes (115): ACTN3 AK2 ALDOA ALDOB ALDOC APOC3 ARNT ATP5F1C ATP5F1D ATP7A CHCHD10 COQ7 COQ9 COX10 COX15 COX4I1 COX4I2 COX5A COX8A COX8C COXFA4 CYCS DLD DNAJC15 ENO1 ENO2 ENO3 ENTPD5 FXN GADD45GIP1 GAPDH GAPDHS GCK GPD1 GPI HIF1A HK1 HK2 HK3 HTR2A IGF1 INS INSR MECP2 MLXIPL MSH2 MYC MYOG NDUFA1 NDUFA10 NDUFA2 NDUFA3 NDUFA5 NDUFA6 NDUFA7 NDUFA8 NDUFA9 NDUFAB1 NDUFAF1 NDUFB1 NDUFB10 NDUFB2 NDUFB3 NDUFB4 NDUFB5 NDUFB6 NDUFB7 NDUFB8 NDUFB9 NDUFC1 NDUFC2 NDUFS1 NDUFS2 NDUFS3 NDUFS4 NDUFS5 NDUFS6 NDUFS7 NDUFS8 NDUFV1 NDUFV2 NDUFV3 P2RX7 PARK7 PFKFB1 PFKFB2 PFKFB3 PFKFB4 PFKL PFKM PFKP PGAM1 PGAM2 PGK1 PINK1 PKLR PMPCB PPIF PPP2R5D PRKAA1 PRKAA2 SDHAF2 SDHC SLC25A23 SLC25A33 SNCA SURF1 TPI1 UQCR10 UQCRB UQCRC1 UQCRC2 UQCRH UQCRHL VCP

Column: 41598_2020_63448_MOESM2_ESM.xlsx-TS4-ssGSEA_lists-Supplementary_Table_4-_ssGSEA_lists
Caption: the pentose phosphate pathway (PPP) were initially manually curated from the literature (Supplementary Tables **1**)  Supplementary tables
Genes (200): ACKR3 ADM ADORA2B AK4 AKAP12 ALDOA ALDOB ALDOC AMPD3 ANGPTL4 ANKZF1 ANXA2 ATF3 ATP7A B3GALT6 B4GALNT2 BCAN BCL2 BGN BHLHE40 BNIP3L BRS3 BTG1 CA12 CASP6 CAV1 CAVIN1 CAVIN3 CCN1 CCN2 CCN5 CCNG2 CDKN1A CDKN1B CDKN1C CHST2 CHST3 CITED2 COL5A1 CP CSRP2 CXCR4 DCN DDIT3 DDIT4 DPYSL4 DTNA DUSP1 EDN2 EFNA1 EFNA3 EGFR ENO1 ENO2 ENO3 ERO1A ERRFI1 ETS1 EXT1 F3 FAM162A FBP1 FOS FOSL2 FOXO3 GAA GALK1 GAPDH GAPDHS GBE1 GCK GCNT2 GLRX GPC1 GPC3 GPC4 GPI GRHPR GYS1 HACL2 HAS1 HDLBP HEXA HK1 HK2 HMOX1 HOXB9 HS3ST1 HSPA5 IDS IER3 IGFBP1 IGFBP3 IL6 INHA IRS2 ISG20 JMJD6 JUN KDELR3 KDM3A KIF5A KLF6 KLF7 KLHL24 LALBA LARGE1 LDHA LDHC LOX LXN MAFF MAP3K1 MIF MT1E MT2A MXI1 MYH9 NAGK NCAN NDRG1 NDST1 NDST2 NEDD4L NFIL3 NOCT NR3C1 P4HA1 P4HA2 PAM PCK1 PDGFB PDK1 PDK3 PFKFB3 PFKL PFKP PGAM2 PGF PGK1 PGM1 PGM2 PHKG1 PIM1 PKLR PKP1 PLAC8 PLAUR PLIN2 PNRC1 PPARGC1A PPFIA4 PPP1R15A PPP1R3C PRDX5 PRKCA PYGM RBPJ RORA RRAGD S100A4 SAP30 SCARB1 SDC2 SDC3 SDC4 SELENBP1 SERPINE1 SIAH2 SLC25A1 SLC2A1 SLC2A3 SLC2A5 SLC37A4 SLC6A6 SRPX STBD1 STC1 STC2 SULT2B1 TES TGFB3 TGFBI TGM2 TIPARP TKTL1 TMEM45A TNFAIP3 TPBG TPD52 TPI1 TPST2 UGP2 VEGFA VHL VLDLR WSB1 XPNPEP1 ZFP36 ZNF292

Column: 41598_2020_63448_MOESM2_ESM.xlsx-TS4-ssGSEA_lists-Unnamed_2
Caption: the pentose phosphate pathway (PPP) were initially manually curated from the literature (Supplementary Tables **1**)  Supplementary tables
Genes (29): ACTA1 ACTN2 CAVIN4 MB MYADML2 MYBPC1 MYBPC2 MYF6 MYH1 MYH2 MYH4 MYH7 MYL1 MYL11 MYL2 MYL3 MYLK2 MYO18B MYOD1 MYOG MYOM1 MYOM2 MYOM3 MYOT MYOZ1 MYPN PYGM TCAP TTN

Column: 41598_2020_63448_MOESM2_ESM.xlsx-TS4-ssGSEA_lists-Unnamed_3
Caption: the pentose phosphate pathway (PPP) were initially manually curated from the literature (Supplementary Tables **1**)  Supplementary tables
Genes (32): ATP5F1D CHCHD10 COX4I1 COX5A COX8A GADD45GIP1 NDUFA1 NDUFA2 NDUFA3 NDUFA6 NDUFA7 NDUFA8 NDUFA9 NDUFAB1 NDUFB1 NDUFB10 NDUFB2 NDUFB7 NDUFB8 NDUFB9 NDUFC2 NDUFS3 NDUFS4 NDUFS5 NDUFV2 PPIF SDHAF2 SURF1 UQCR10 UQCRC1 UQCRH UQCRHL

Column: 41598_2020_63448_MOESM2_ESM.xlsx-TS4-ssGSEA_lists-Unnamed_5
Caption: the pentose phosphate pathway (PPP) were initially manually curated from the literature (Supplementary Tables **1**)  Supplementary tables
Genes (15): BLK CCR9 CD19 CD72 CR2 FCRL2 GNG7 HLA-DOB HLA-DQA1 MEF2C MS4A1 PNOC SPIB TCL1A TNFRSF17

Column: 41598_2020_63448_MOESM2_ESM.xlsx-TS4-ssGSEA_lists-Unnamed_6
Caption: the pentose phosphate pathway (PPP) were initially manually curated from the literature (Supplementary Tables **1**)  Supplementary tables
Genes (6): GZMB IL21R KIR2DL3 KIR3DL1 KIR3DL2 KIR3DL3

Column: 41598_2020_63448_MOESM2_ESM.xlsx-TS4-ssGSEA_lists-Unnamed_7
Caption: the pentose phosphate pathway (PPP) were initially manually curated from the literature (Supplementary Tables **1**)  Supplementary tables
Genes (10): CD8A CD8B FLT3LG GZMM KLF9 PF4 PRF1 TSC22D3 VAMP2 ZEB1

Column: 41598_2020_63448_MOESM2_ESM.xlsx-TS4-ssGSEA_lists-Unnamed_8
Caption: the pentose phosphate pathway (PPP) were initially manually curated from the literature (Supplementary Tables **1**)  Supplementary tables
Genes (10): APOL3 CTSW GNLY GZMA GZMH KLRB1 KLRD1 KLRF1 KLRK1 NKG7

Column: 41598_2020_63448_MOESM2_ESM.xlsx-TS4-ssGSEA_lists-Unnamed_9
Caption: the pentose phosphate pathway (PPP) were initially manually curated from the literature (Supplementary Tables **1**)  Supplementary tables
Genes (6): CCL13 CCL17 CCL22 CD209 HSD11B1 NPR1

Column: 41598_2020_63448_MOESM2_ESM.xlsx-TS4-ssGSEA_lists-Unnamed_10
Caption: the pentose phosphate pathway (PPP) were initially manually curated from the literature (Supplementary Tables **1**)  Supplementary tables
Genes (9): ABHD2 ACACB CAT CYSLTR2 GALC IL5RA KBTBD11 PTGDR2 SYNJ1

Column: 41598_2020_63448_MOESM2_ESM.xlsx-TS4-ssGSEA_lists-Unnamed_11
Caption: the pentose phosphate pathway (PPP) were initially manually curated from the literature (Supplementary Tables **1**)  Supplementary tables
Genes (10): CARD9 CD1A CD1B CD1C CD1E CLEC10A CSF1R F13A1 MS4A6A VASH1

Column: 41598_2020_63448_MOESM2_ESM.xlsx-TS4-ssGSEA_lists-Unnamed_12
Caption: the pentose phosphate pathway (PPP) were initially manually curated from the literature (Supplementary Tables **1**)  Supplementary tables
Genes (16): APOE CD163 CD68 CD84 CHI3L1 CHIT1 CLEC5A COLEC12 CYBB DNASE2B FN1 MARCO MS4A4A MSR1 PTGDS SULT1C2

Column: 41598_2020_63448_MOESM2_ESM.xlsx-TS4-ssGSEA_lists-Unnamed_13
Caption: the pentose phosphate pathway (PPP) were initially manually curated from the literature (Supplementary Tables **1**)  Supplementary tables
Genes (21): ADCYAP1 CEACAM8 CMA1 CPA3 CTSG ELANE GATA2 HDC HPGD HPGDS KIT MAOB MLPH MPO MS4A2 SIGLEC6 SLC18A2 TAL1 TPSAB1 TPSB2 VWA5A

Column: 41598_2020_63448_MOESM2_ESM.xlsx-TS4-ssGSEA_lists-Unnamed_14
Caption: the pentose phosphate pathway (PPP) were initially manually curated from the literature (Supplementary Tables **1**)  Supplementary tables
Genes (20): ALPL BST1 CD93 CEACAM3 CRISPLD2 CSF3R CXCR1 DYSF FCAR FCGR3B FPR1 FPR2 G0S2 LILRB2 MGAM MME PDE4B SIGLEC5 SLC22A4 TNFRSF10C

Column: 41598_2020_63448_MOESM2_ESM.xlsx-TS4-ssGSEA_lists-Unnamed_15
Caption: the pentose phosphate pathway (PPP) were initially manually curated from the literature (Supplementary Tables **1**)  Supplementary tables
Genes (13): CD2 CD28 CD3D CD3E CD3G CD6 CD96 GIMAP5 ITM2A LCK SH2D1A SKAP1 TRAT1

Column: 41598_2020_63448_MOESM2_ESM.xlsx-TS4-ssGSEA_lists-Unnamed_16
Caption: the pentose phosphate pathway (PPP) were initially manually curated from the literature (Supplementary Tables **1**)  Supplementary tables
Genes (11): B3GAT1 CHI3L2 CXCL13 CXCR5 KCNK5 LDLRAD4 PDCD1 SIRPG ST8SIA1 TOX TSHR

Column: 41598_2020_63448_MOESM2_ESM.xlsx-TS4-ssGSEA_lists-Unnamed_18
Caption: the pentose phosphate pathway (PPP) were initially manually curated from the literature (Supplementary Tables **1**)  Supplementary tables
Genes (7): BST2 CCL4 CD70 CTLA4 IFNG LTA ZBTB32

Column: 41598_2020_63448_MOESM2_ESM.xlsx-TS5_vetting_CTX_immune_genes-Supplemental_Table_5_Cross_correlation_coefficient_for_expression_of_genes_from_the_published_list_defining_cytotoxic_cells
Caption: the pentose phosphate pathway (PPP) were initially manually curated from the literature (Supplementary Tables **1**)  Supplementary tables
Genes (15): APOL3 CTSW DUSP2 GNLY GZMA GZMH KLRB1 KLRD1 KLRF1 KLRK1 NKG7 RORA RUNX3 SIGIRR ZBTB16

Column: 41598_2020_63448_MOESM2_ESM.xlsx-TS12_DEG-Supplemental_table_12_Differential_analysis_of_OXPHOG_gene_expression_between_Cluster_1_and_2
Caption: the pentose phosphate pathway (PPP) were initially manually curated from the literature (Supplementary Tables **1**)  Supplementary tables
Genes (117): ACTN3 AK2 ALDOA ALDOB ALDOC APOC3 ARNT ATP5F1C ATP5F1D ATP7A CHCHD10 CIMAP2 COQ7 COQ9 COX10 COX15 COX4I1 COX4I2 COX5A COX8A COX8C COXFA4 CYCS DLD DNAJC15 ENO1 ENO2 ENO3 ENTPD5 FXN GADD45GIP1 GAPDH GAPDHS GCK GPD1 GPI HIF1A HK1 HK2 HK3 HTR2A IGF1 INS INSR MECP2 MLXIPL MSH2 MYC MYOG NDUFA1 NDUFA10 NDUFA2 NDUFA3 NDUFA5 NDUFA6 NDUFA7 NDUFA8 NDUFA9 NDUFAB1 NDUFAF1 NDUFB1 NDUFB10 NDUFB2 NDUFB3 NDUFB4 NDUFB5 NDUFB6 NDUFB7 NDUFB8 NDUFB9 NDUFC1 NDUFC2 NDUFS1 NDUFS2 NDUFS3 NDUFS4 NDUFS5 NDUFS6 NDUFS7 NDUFS8 NDUFV1 NDUFV2 NDUFV3 NIPSNAP2 P2RX7 PARK7 PFKFB1 PFKFB2 PFKFB3 PFKFB4 PFKL PFKM PFKP PGAM1 PGAM2 PGK1 PINK1 PKLR PMPCB PPIF PPP2R5D PRKAA1 PRKAA2 SDHAF2 SDHC SLC25A23 SLC25A33 SNCA SURF1 TPI1 UQCR10 UQCRB UQCRC1 UQCRC2 UQCRH UQCRHL VCP

Column: 41598_2020_63448_MOESM2_ESM.xlsx-TS21-OCSCC_mut_chi_sq-Unnamed_1
Caption: the pentose phosphate pathway (PPP) were initially manually curated from the literature (Supplementary Tables **1**)  Supplementary tables
Genes (49): AJUBA ASXL1 CASP8 CDKN2A CREBBP CUL3 DYSF EMG1 EP300 EPHA2 FAT1 FBXW7 HLA-A HLA-B HRAS HUWE1 IRS4 KANSL1 KDM6A KEAP1 KMT2B KMT2D KRT17 KRTAP5-5 MAPK1 MB21D2 NAP1L2 NFE2L2 NOTCH1 NSD1 NUDT11 OR6C65 PIK3CA PIK3R1 PTEN PTPN14 RAC1 RASA1 RB1 RHOA SMAD4 TGFBR2 THSD7A TIGD4 TP53 VEZF1 ZNF233 ZNF623 ZNF750

Column: 41598_2020_63448_MOESM2_ESM.xlsx-TS22-LUSC_mut_chi_sq-Supplementary_Table_22_Chi-square_analysis_of_association_between_driver_mutations_and_OxPhog_Clusters
Caption: the pentose phosphate pathway (PPP) were initially manually curated from the literature (Supplementary Tables **1**)  Supplementary tables
Genes (21): ARHGAP35 ARID1A CDKN2A CUL3 FAT1 FBXW7 HRAS IRF6 KDM6A KMT2B KMT2D NF1 NFE2L2 NOTCH1 NSD1 PASK PIK3CA PTEN RASA1 RB1 TP53
